Paper: PMC6929034
Source: Rummagene, which extracts columns of genes from supplementary tables. Genes are given as human symbols even where the study used another organism, and not in the table's order.

Column: ijms-20-05997.nxml--DUB
Caption: modifications supports aberrant mitotic progression, leading to the development of many types of cancers (**Table 1**)  Overview of the involvement of DUBs in mitosisUSP44USP9XCYLDUSP35CezanneUSP4BRISCUSP11USP39Ubp-M (USP16)USP7USP28AMSH
Genes (10): CYLD, STAMBP, USP11, USP28, USP35, USP39, USP4, USP44, USP7, USP9X
